Paper: PMC7333932
Gene lists read by software from the paper's tables and supplementary files (Rummagene). Names were converted to human gene symbols, whatever the organism studied; row order is not kept.

Column: goaa026.nxml--Receptor_ligand
Caption: agents trastuzumab-emtansine (T-DM1) and tratuzumab-hyaluronidase-oysk, and the dimerization inhibitors of EGFR/HER2 tyrosine kinase lapatinib (**Table 2**)  Abnormal activations between the parallel pathways and the potential regimensHER2HER3HGFRIGF1IGF2
Genes (5): ERBB2 ERBB3 IGF1 IGF2 MET
